Source: Rummagene, which extracts columns of genes from supplementary tables. Genes are given as human symbols even where the study used another organism, and not in the table's order.

Genes (426): ACAT1 ACO2 ACOT12 ADAM15 ADAMTS9 ADCY3 ADCY9 ADGRV1 AFF4 AKAP7 AKAP9 ALK ANKIB1 ANKRD34A ANKRD35 ANKRD55 ANXA13 AP5B1 ARHGAP18 ARL8B ARMC3 ARMC6 ASB4 ATAD2 ATF7IP ATM ATP13A1 ATP2B4 ATP6V0A1 ATXN1 ATXN10 ATXN7 AZI2 BANF1 BARX2 BCKDHB BEST2 BHLHE40 BOLA1 BORCS8 BORCS8-MEF2B BRD9 C11orf65 C16orf95 C22orf31 C5orf15 CACNA1A CADPS CALR CASP10 CASP8 CASZ1 CATSPERT CAVIN1 CBX4 CBX8 CCDC117 CCDC170 CCDC91 CCNE1 CCR10 CD151 CD160 CDHR5 CDKAL1 CDYL2 CEND1 CENPS-CORT CFL1 CFLAR CHD2 CHEK2 CHML CILP2 CIROZ CKMT2 CLK1 CMC1 CMSS1 CNTD1 CNTNAP1 COA3 COASY COL26A1 COMMD3 COMMD3-BMI1 COQ2 CORO7 CORO7-PAM16 COX6A1 CPOX CPSF2 CRACR2B CREBBP CRISPLD1 CRLF1 CSNK1E CST6 CUX1 CYP51A1 DCPH1 DDX10 DGLUCY DHPS DHX29 DLGAP2 DLX1 DLX2 DNAJC1 DNAJC27 DNMT3A DRD4 DUSP4 DYNC1I2 E2F3 EBF1 EDEM1 EFNA3 EFNA4 EHBP1L1 EIF1AD ELL EOMES ERCC1 ERLIN2 ESR1 ETNK2 EWSR1 EXPH5 EZH1 FAM174B FAM91A1 FARSA FBLN1 FBXO32 FDPS FGFR2 FH FILIP1L FLACC1 FMOD FOXC2 FOXL1 FRY FSTL4 GAPT GATA3 GATAD1 GATAD2A GCDH GCN1 GDAP2 GET3 GHDC GLIS2 GMIP GOLT1A GORASP2 GPCPD1 GRHL2 GSTCD H2AC20 H2AC21 H2BC21 HAO2 HAPLN4 HAT1 HCN1 HCRT HJV HPSE HRAS HSPA13 HYCC2 IGFBP5 IL6ST IPO9 IRX3 IRX5 ISL1 ITGA10 ITSN2 JOSD1 KAT5 KCNH4 KCNK7 KCNN4 KCTD1 KISS1 KLF1 KLF4 KLF5 KLHL38 KMO KREMEN1 KRIT1 LAMA2 LIN54 LIX1L LMNTD2 LMO4 LNP1 LPAR2 LPCAT2 LRATD2 LRRC41 LRRC56 LSP1 MAN1A2 MAN2B1 MANSC4 MAP3K1 MAP3K11 MASP2 MAST1 MAU2 MBLAC2 MCHR1 MDM4 MEF2B MEI1 MKLN1 MLLT10 MLX MPP4 MRPS30 MRTFA MSI1 MSTO1 MTERF1 MTHFSD MTMR11 MTREX MYC MYEOV NAGLU NCAN NDUFA13 NDUFB1 NF1 NFASC NFIX NIF3L1 NIT2 NNT NOL7 NPAT NR2C2AP NRIP1 NSUN4 NTAQ1 NTN4 NUDT17 OPTC ORC2 OSR1 OTUD7B OVOL1 PACS1 PAIP1 PAM16 PAPPA PBX4 PCNX3 PDE4D PDE4DIP PDZK1 PEG10 PEX1 PEX11B PEX14 PIAS3 PICK1 PIDD1 PIK3C2B PIK3R3 PLA2G1B PLA2G6 PLEKHA6 PLEKHH3 PLEKHO1 POGLUT3 POLR1G POLR3C POLR3G POLR3GL POMC PON2 PPA2 PPIL3 PPM1N PPP1R13L PPP1R15B PPP1R9A PRC1 PRICKLE2 PSMC3IP PSMD6 PTHLH PXN RAB35 RAB5C RAD23A RAD54L RAMP2 RANBP9 RASSF7 RBM19 RBM48 RBM8A RBX1 RELA REN RETREG3 REX1BD RFXANK RHBDD3 RIN3 RMND1 RNASEH2A RNASEH2C RNF115 RNF139 RPL27 RPLP0 RPS6KA5 RTBDN RTN2 SAMD3 SART1 SCT SEC22B SEC31A SGCE SGSM3 SHISA8 SIPA1 SIRT4 SLC25A12 SLC25A17 SLC25A21 SLC25A22 SLC25A42 SLC37A3 SLC4A7 SLC50A1 SLC6A18 SLC6A3 SLX4 SNRPE SNU13 SOX13 SOX4 SPATA17 SPDYA SPRING1 SREBF2 SRL SSBP2 ST13 STAT5A STAT5B STRADB SUGP1 SUGP2 SYCE2 SYNE1 SYNPR TAB2 TARDBP TBC1D1 TBC1D16 TBC1D23 TBX3 TCF7L2 TEF TENT5C TERT TFAP4 THOC7 TLK1 TLR10 TM6SF2 TMEM161A TMEM237 TMEM244 TNPO2 TOMM70 TRAP1 TRIP13 TRIR TRPS1 TSPAN1 TSSK6 TTC28 TUBG1 TUBG2 TXNIP TYW2 UBA52 UPF1 UQCRH VASN VASP VCAN VDAC1 VPS25 VPS45 WDR83 WDR83OS WNK4 WNT7B XPNPEP3 YJEFN3 YJU2B ZBTB38 ZBTB7B ZC3H11A ZCCHC9 ZFP36L1 ZFPM2 ZFR ZNF101 ZNF697 ZNF703 ZNRF3
Column: 13059_2019_1877_MOESM2_ESM.xlsx-Table_S11-Unnamed_3
Caption: regardless of the CCV regulatory potential (Fig. 1a [5];). We could design baits to 143**2**  Additional file 2. Supplementary tables

Genes (122): ADAMTS9 ADGRV1 AKAP7 ANKRD35 ARHGAP18 ARMC3 ATP6V0A1 BCKDHB C11orf65 CASP10 CATSPERT CCDC170 CENPS-CORT CHD2 CHEK2 CKMT2 CMSS1 COA3 COMMD3 COQ2 CRACR2B CRISPLD1 CSNK1E DCPH1 DGLUCY EBF1 EFNA3 EFNA4 ELL EOMES ESR1 ETNK2 EXPH5 FAM174B FBLN1 FBXO32 FILIP1L FMOD FOXC2 FRY GAPT GATA3 GCDH GCN1 GLIS2 GRHL2 HPSE HSPA13 IGFBP5 IRX3 IRX5 ITGA10 ITSN2 JOSD1 KCNN4 KCTD1 KLF4 KLF5 LAMA2 LMNTD2 LRATD2 LRRC56 LSP1 MBLAC2 MEI1 MRPS30 MSI1 MYC MYEOV NDUFB1 NFASC PAPPA PDE4D PDZK1 PLA2G6 PLEKHA6 POGLUT3 POLR3GL PON2 PPP1R13L PPP1R15B PRC1 PSMD6 PXN RAD23A RAD54L RAMP2 RASSF7 RELA RMND1 RNASEH2A SAMD3 SLC25A21 SLC25A42 SLC50A1 SOX13 SPATA17 SPDYA SREBF2 SRL STAT5A STRADB SYCE2 TAB2 TBC1D1 TBC1D23 TEF TENT5C TLR10 TMEM237 TRIP13 TRPS1 TSPAN1 TXNIP VASN VCAN WNK4 WNT7B ZBTB38 ZFR ZNF697 ZNF703
Column: 13059_2019_1877_MOESM2_ESM.xlsx-Table_S13-Table_S13_Candidate_target_gene_expression_in_normal_samples_versus_ductal_carcinoma_in_situ_DCIS_samples
Caption: regardless of the CCV regulatory potential (Fig. 1a [5];). We could design baits to 143**2**  Additional file 2. Supplementary tables

Genes (20): ATXN1 COL26A1 CRISPLD1 DUSP4 EBF1 ESR1 GAPT IGFBP5 IPO9 LMO4 MAP3K1 OSR1 PDE4D SLC37A3 SLC6A18 SYNE1 TAB2 TRPS1 ZBTB38 ZFR
Column: 13059_2019_Article_1877.nxml--Target_gene_s
Caption: required to establish parameters for improved resolution of direct interactions. Collectively, we could identify 65**1**  Independent breast cancer risk signals with ≤ 2 candidate protein-coding genesMYCKLF4PAPPAGATA3TCF7L2FGFR2LSP1MYEOVBARX2CCDC91ATF7IPNTN4,RP11-536G4.1TBX3FRYKLF5SLC25A21,SLC25A21-AS1ZFP36L1IRX5,LPCAT2CDYL2KCTD1CCNE1KCNN4GPCPD1HSPA13,NRIP1ATXN10ATXN10,WNT7B

Genes (21): ATF7IP ATXN10 BARX2 CCDC91 CCNE1 CDYL2 FGFR2 FRY GATA3 GPCPD1 KCNN4 KCTD1 KLF4 KLF5 LSP1 MYC MYEOV PAPPA TBX3 TCF7L2 ZFP36L1
Column: 13059_2019_Article_1877.nxml--Target_gene_s_1

Paper: PMC6947858
